Paper: PMC4873517
Source: Rummagene, which extracts columns of genes from supplementary tables. Genes are given as human symbols even where the study used another organism, and not in the table's order.

Column: fnhum-10-00235.nxml--Electrodes_1
Caption: The results of SVM classification for all the EEG electrodes (Table **1**)  A comparison of classification precisions among various EEG electrodesO1O2F7F8T3T4T5T6
Genes (5): CD4 F8 F7 SLC25A5 CD1A
